Paper: PMC13617435
Source: Rummagene, which extracts columns of genes from supplementary tables. Genes are given as human symbols even where the study used another organism, and not in the table's order.

Column: v1.xml-Table_1-OR
Genes (9): OR14I1 OR2AT4 OR2K2 OR2T6 OR2W3 OR51B4 OR51B5 OR51E1 OR5B21
